Paper: PMC4424493
Gene lists read by software from the paper's tables and supplementary files (Rummagene). Names were converted to human gene symbols, whatever the organism studied; row order is not kept.

Column: elife05914.nxml--Gene
Caption: Biosystems using SYBR Green PCR mix (Invitrogen) and specific primers (400 nM final concentration) (**Table 2**)  qRT-PCR primer sequences (5′–3′)DOI: http://dx.doi.org/10.7554/eLife.05914.014RANKLTRAPCTSKMRC2uPARLRP1Gal-8 (mouse)Gal-8 (rat)
Genes (5): CTSK, LRP1, MRC2, TNFSF11, TRAP
